Paper: PMC13759470
Gene lists read by software from the paper's tables and supplementary files (Rummagene). Names were converted to human gene symbols, whatever the organism studied; row order is not kept.

Column: 41467_2026_78411_MOESM4_ESM.xlsx-Supplementary_Data_2-Unnamed_2
Genes (25): CCR10, CCR3, CCR4, CCR5, CCR6, CCR7, CD19, CD2, CD27, CD274, CD28, CD4, CD8A, CTLA4, CXCR3, FCGR3B, GATA3, GZMB, HAVCR2, IL7R, LAG3, NCAM1, PTPRC, TIGIT, TNFRSF4
